Paper: PMC8292596
Gene lists read by software from the paper's tables and supplementary files (Rummagene). Names were converted to human gene symbols, whatever the organism studied; row order is not kept.

Column: gutjnl-2020-323868supp007.xlsx-Supplementary_Table_7-Online_Supplementary_Table_S7_Summary_of_HEM_genes_mapping_and_prioritization
Genes (566): AAGAB, ABCE1, ABCF1, ABHD11, ABHD12, ABHD14A, ABO, ACHE, ACOX3, ACP2, ACVR2A, ADAMTS13, ADAMTSL2, AFAP1, AGBL2, AHRR, AKAP19, AKT3, ALAS1, ALKBH4, ALKBH5, AMMECR1, AMPD3, ANGPT2, ANKRA2, ANKRD44, ANO1, AP1B1, AP1S1, APOH, ARB2A, ARHGAP11A, ARIH2, ARL14, ARMC10, ASIC4, ASPN, ASTN2, ATP1B1, ATPAF2, BACH1, BAG1, BAP1, BCL11A, BICD2, BIN3, BIRC6, BLZF1, BMP8B, BMPR1B, BOK, BRD9, BTC, C14orf93, C1QTNF4, C3orf80, C8orf58, CACFD1, CACNG5, CALHM6, CALML4, CAMKMT, CAP2, CBFB, CBX5, CCAR2, CCDC127, CCDC136, CCDC181, CCNE1, CCNL1, CCT8, CD109, CD96, CDKN1A, CDKN2A, CDKN2B, CELF1, CENPP, CEP72, CHCHD5, CHPF, CHRDL1, CKAP2L, CLDN15, CLDN3, CLDN4, CLIP2, CLMP, CLN6, CMSS1, COL5A2, COPS3, COPS6, CPSF1, CPZ, CRB1, CRIM1, CSPG4, CSRP1, CSTPP1, CTBP2, CUL9, DBH, DCBLD1, DDB2, DHX57, DLEU7, DNAH1, DNAJC2, DRC3, DRG2, DUSP7, ECM2, EGFR, EGR3, EHBP1, ELN, EMID1, ENDOU, ENTPD6, EPHB4, ERLEC1, ESR1, ESRRG, ETAA1, ETFRF1, EVI2A, EVI2B, EVX2, EWSR1, EXOC2, EXOC3, EYA1, F5, FADD, FAM180B, FAM185A, FAM194C, FAT4, FBLN7, FBXL13, FBXL7, FEZ2, FGD3, FGD5, FILIP1L, FNBP4, FOXL1, FOXP1, FOXP2, FREM3, FSCN3, FZD9, GABBR1, GAS2L1, GBGT1, GCC1, GDF7, GFRA1, GID4, GIGYF1, GINS1, GLT8D1, GLYCTK, GMDS, GNL3, GOPC, GPAA1, GPR139, GPR27, GPR62, GPR75-ASB3, GPRC6A, GREM1, GRIK1, GRINA, GSDMC, HDAC7, HELB, HEMK2, HEY2, HGH1, HHIP, HIBCH, HLA-A, HLA-C, HLA-E, HLA-F, HLA-G, HLCS, HMGA2, HOXC10, HOXC11, HOXC12, HOXC4, HOXC6, HOXD1, HOXD10, HOXD11, HOXD12, HOXD13, HOXD8, HPCAL4, HSPG2, HUS1B, IARS1, IFT80, IHO1, IL1A, IL1RN, IL36A, IL36B, IL36RN, IL37, IL38, INPP1, IPPK, IQCH, IQCK, IRAG1, IRGC, ISL1, ITGB6, ITIH1, ITIH3, ITIH4, KANK2, KBTBD4, KCNK2, KCNN4, KCTD19, KIAA0040, KIAA0408, KIAA0825, KIAA1217, KLB, KPNA4, KREMEN1, LACTB2, LBH, LDAH, LIAS, LIMK1, LLGL1, LNPK, LRP4, LRRC17, LRRC4, LRRN2, LRWD1, LSM3, LTN1, LY75, LY75-CD302, LYPD5, MADD, MAF1, MAP2K5, MAP3K20, MAP3K7CL, MAPRE2, MBD5, MCPH1, MDH1, MDM4, MECOM, MED22, MEPCE, MERTK, METTL18, METTL27, MFSD6, MIEF2, MOB4, MOG, MOSPD3, MOV10, MROH1, MRPS18B, MSRA, MSRB2, MTCH2, MTCL3, MTHFD2L, MTHFSD, MUC12, MUC17, MUC3A, MUSTN1, MYBPC3, MYCL, MYH11, MYLK4, MYO15A, MYO1B, MYOCD, NAB1, NAPEPLD, NAT16, NCAM1, NCOA2, NDE1, NDP, NDUFS3, NEGR1, NEK4, NEMP2, NF1, NFIX, NIPSNAP1, NISCH, NLRC4, NMB, NME7, NOL8, NPC1L1, NR1H3, NR2F1, NRBP2, NRM, NSUN5, NT5DC2, NT5DC4, NTAN1, NUDT5, NUP160, NYAP1, OBP2B, OBSL1, OGN, OMD, OMG, OPLAH, OR2H2, ORC4, ORC5, OSBPL2, OTUD4, OTX1, OXCT2, PACSIN3, PAPPA, PARD3, PARP10, PARP3, PAX4, PAX8, PBRM1, PBX1, PCBP4, PCOLCE, PDCD6, PDE3A, PDLIM2, PEMT, PHAF1, PHF7, PHLDB2, PIAS1, PIGF, PIK3C2B, PILRB, PLA2R1, PLCXD2, PLEC, PLEK, PLEKHG4, PLOD2, PMPCB, POC1A, POLR1B, POLR1H, POLR2A, POLR2J, POLR2J2, POLR2J3, POU5F2, PPA2, PPIE, PPM1M, PPP1R11, PPP1R15B, PPP1R16A, PPP1R18, PRDM6, PRKAR2A, PRKCA, PRKCD, PRKRIP1, PRR3, PSD4, PSMC3, PSME4, PSPC1, PTPMT1, PTPRJ, PYGB, QRICH1, RAB11FIP4, RAB22A, RAD51B, RAD54L2, RAI1, RALGDS, RAPGEF3, RAPSN, RASA2, RASA4, RASA4B, RASL10A, RBM38, RBMS1, RELN, REXO4, RFT1, RGMB, RGPD8, RHBDD3, RNASEH2B, RNF141, RNF39, ROR2, ROS1, RPAP3, RPL29, RPL7A, RPL9, RTL9, RWDD1, RWDD2B, SARDH, SCARA5, SCG5, SEC11A, SEC61A2, SEMA3G, SENP3, SERTAD2, SFMBT1, SFT2D1, SHARPIN, SKOR1, SLC12A9, SLC19A2, SLC20A1, SLC25A20, SLC26A5, SLC2A6, SLC35F3, SLC39A13, SLC44A3, SLC48A1, SLC9A3, SLC9A5, SMAD3, SMC4, SMCR8, SMG9, SMIM14, SND1, SNTG1, SPAST, SPATC1, SPC24, SPCS1, SPDYE2, SPDYE2B, SPDYE3, SPI1, SPTLC1, SRBD1, SREBF1, SRPX, SRRT, STAB1, STAT4, STIMATE, STIMATE-MUSTN1, STKLD1, STX1A, SUGCT, SURF1, SURF2, SURF4, SURF6, SYTL5, TAGLN3, TBX5, TCF21, TET2, THBS2, TIMM8B, TIPARP, TKT, TLR9, TMEM17, TMEM198, TMEM270, TMEM87B, TNFSF12, TNFSF12-TNFSF13, TNFSF13, TNNC1, TOM1L2, TOP3A, TP53, TPPP, TRAM1, TRIM10, TRIM26, TRIM31, TRIM56, TRIM59, TRIP6, TRIT1, TRMT44, TSPAN7, TTC27, TTC31, TTL, TVP23B, TWF2, UFSP1, UGDH, UNC5C, UPK3BL1, UQCC5, USP16, VARS2, VPS37D, VWA5A, WDPCP, WDR70, WDR73, WDR75, WDR82, WDR97, XDH, XKR6, XKR9, YIPF4, ZBTB20, ZBTB38, ZDHHC11, ZDHHC11B, ZEB2, ZFP57, ZNF112, ZNF155, ZNF221, ZNF223, ZNF224, ZNF230, ZNF283, ZNF284, ZNF404, ZNF45, ZNF484, ZNF517, ZNF521, ZNF592, ZNF623, ZNF800, ZRANB1, ZSCAN2

Column: gutjnl-2020-323868supp007.xlsx-Supplementary_Table_7-Unnamed_2
Genes (563): AAGAB, ABCE1, ABCF1, ABHD11, ABHD12, ABHD14A, ABO, ACHE, ACOX3, ACP2, ACVR2A, ADAMTS13, ADAMTSL2, AFAP1, AGBL2, AHRR, AKAP19, AKT3, ALAS1, ALKBH4, ALKBH5, AMMECR1, AMPD3, ANGPT2, ANKRA2, ANKRD44, ANO1, AP1B1, AP1S1, APOH, ARB2A, ARHGAP11A, ARIH2, ARL14, ARMC10, ASIC4, ASPN, ASTN2, ATP1B1, ATPAF2, BACH1, BAG1, BAP1, BCL11A, BICD2, BIN3, BIRC6, BLZF1, BMP8B, BMPR1B, BOK, BRD9, BTC, C14orf93, C1QTNF4, C3orf80, C8orf58, CACFD1, CACNG5, CALHM6, CALML4, CAMKMT, CAP2, CBFB, CBX5, CCAR2, CCDC127, CCDC136, CCDC181, CCNE1, CCNL1, CCT8, CD109, CD96, CDKN1A, CDKN2A, CDKN2B, CELF1, CENPP, CEP72, CHCHD5, CHPF, CHRDL1, CKAP2L, CLDN15, CLDN3, CLDN4, CLIP2, CLMP, CLN6, CMSS1, COL5A2, COPS3, COPS6, CPSF1, CPZ, CRB1, CRIM1, CSPG4, CSRP1, CSTPP1, CTBP2, CUL9, DBH, DCBLD1, DDB2, DHX57, DLEU7, DNAH1, DNAJC2, DRC3, DRG2, DUSP7, ECM2, EGFR, EGR3, EHBP1, ELN, EMID1, ENDOU, ENTPD6, EPHB4, ERLEC1, ESR1, ESRRG, ETAA1, ETFRF1, EVI2A, EVI2B, EVX2, EWSR1, EXOC2, EXOC3, EYA1, F5, FADD, FAM180B, FAM185A, FAM194C, FAT4, FBLN7, FBXL13, FBXL7, FEZ2, FGD3, FGD5, FILIP1L, FNBP4, FOXL1, FOXP1, FOXP2, FREM3, FSCN3, FZD9, GABBR1, GAS2L1, GBGT1, GCC1, GDF7, GFRA1, GID4, GIGYF1, GINS1, GLT8D1, GLYCTK, GMDS, GNL3, GOPC, GPAA1, GPR139, GPR27, GPR62, GPRC6A, GREM1, GRIK1, GRINA, GSDMC, HDAC7, HELB, HEMK2, HEY2, HGH1, HHIP, HIBCH, HLA-A, HLA-C, HLA-E, HLA-F, HLA-G, HLCS, HMGA2, HOXC10, HOXC11, HOXC12, HOXC4, HOXC6, HOXD1, HOXD10, HOXD11, HOXD12, HOXD13, HOXD8, HPCAL4, HSPG2, HUS1B, IARS1, IFT80, IHO1, IL1A, IL1RN, IL36A, IL36B, IL36RN, IL37, IL38, INPP1, IPPK, IQCH, IQCK, IRAG1, IRGC, ISL1, ITGB6, ITIH1, ITIH3, ITIH4, KANK2, KBTBD4, KCNK2, KCNN4, KCTD19, KIAA0040, KIAA0408, KIAA0825, KIAA1217, KLB, KPNA4, KREMEN1, LACTB2, LBH, LDAH, LIAS, LIMK1, LLGL1, LNPK, LRP4, LRRC17, LRRC4, LRRN2, LRWD1, LSM3, LTN1, LY75, LY75-CD302, LYPD5, MADD, MAF1, MAP2K5, MAP3K20, MAP3K7CL, MAPRE2, MBD5, MCPH1, MDH1, MDM4, MECOM, MED22, MEPCE, MERTK, METTL18, METTL27, MFSD6, MIEF2, MOB4, MOG, MOSPD3, MOV10, MROH1, MRPS18B, MSRA, MSRB2, MTCH2, MTCL3, MTHFD2L, MTHFSD, MUC12, MUC17, MUC3A, MUSTN1, MYBPC3, MYCL, MYH11, MYLK4, MYO15A, MYO1B, MYOCD, NAB1, NAPEPLD, NAT16, NCAM1, NCOA2, NDE1, NDP, NDUFS3, NEGR1, NEK4, NEMP2, NF1, NFIX, NIPSNAP1, NISCH, NLRC4, NMB, NME7, NOL8, NPC1L1, NR1H3, NR2F1, NRBP2, NRM, NSUN5, NT5DC2, NT5DC4, NTAN1, NUDT5, NUP160, NYAP1, OBP2B, OBSL1, OGN, OMD, OMG, OPLAH, OR2H2, ORC4, ORC5, OSBPL2, OTUD4, OTX1, OXCT2, PACSIN3, PAPPA, PARD3, PARP10, PARP3, PAX4, PAX8, PBRM1, PBX1, PCBP4, PCOLCE, PDCD6, PDE3A, PDLIM2, PEMT, PHAF1, PHF7, PHLDB2, PIAS1, PIGF, PIK3C2B, PILRB, PLA2R1, PLCXD2, PLEC, PLEK, PLEKHG4, PLOD2, PMPCB, POC1A, POLR1B, POLR1H, POLR2A, POLR2J, POLR2J2, POU5F2, PPA2, PPIE, PPM1M, PPP1R11, PPP1R15B, PPP1R16A, PPP1R18, PRDM6, PRKAR2A, PRKCA, PRKCD, PRKRIP1, PRR3, PSD4, PSMC3, PSME4, PSPC1, PTPMT1, PTPRJ, PYGB, QARS1, QRICH1, RAB11FIP4, RAB22A, RAD51B, RAD54L2, RAI1, RALGDS, RAPGEF3, RAPSN, RASA2, RASA4, RASA4B, RASL10A, RBM38, RBMS1, RELN, REXO4, RFT1, RGMB, RGPD8, RHBDD3, RNASEH2B, RNF141, RNF39, ROR2, ROS1, RPAP3, RPL29, RPL7A, RPL9, RTL9, RWDD1, RWDD2B, SARDH, SCARA5, SCG5, SEC11A, SEC61A2, SEMA3G, SENP3, SERTAD2, SFMBT1, SFT2D1, SHARPIN, SKOR1, SLC12A9, SLC19A2, SLC20A1, SLC25A20, SLC26A5, SLC2A6, SLC35F3, SLC39A13, SLC44A3, SLC48A1, SLC9A3, SLC9A5, SMAD3, SMC4, SMCR8, SMG9, SMIM14, SND1, SNTG1, SPAST, SPATC1, SPC24, SPCS1, SPDYE2, SPDYE2B, SPDYE3, SPI1, SPTLC1, SRBD1, SREBF1, SRPX, SRRT, STAB1, STAT4, STIMATE, STIMATE-MUSTN1, STKLD1, STX1A, SUGCT, SURF1, SURF2, SURF4, SURF6, SYTL5, TAGLN3, TBX5, TCF21, TET2, THBS2, TIMM8B, TIPARP, TKT, TLR9, TMEM17, TMEM198, TMEM270, TMEM87B, TNFSF12, TNFSF12-TNFSF13, TNFSF13, TNNC1, TOM1L2, TOP3A, TP53, TPPP, TRAM1, TRIM10, TRIM26, TRIM31, TRIM56, TRIM59, TRIP6, TRIT1, TRMT44, TTC27, TTC31, TTL, TVP23B, TWF2, UFSP1, UGDH, UNC5C, UPK3BL1, UQCC5, USP16, VARS2, VPS37D, VWA5A, WDPCP, WDR70, WDR73, WDR75, WDR82, WDR97, XDH, XKR6, XKR9, YIPF4, ZBTB20, ZBTB38, ZDHHC11, ZDHHC11B, ZEB2, ZFP57, ZNF112, ZNF155, ZNF221, ZNF224, ZNF230, ZNF283, ZNF284, ZNF404, ZNF45, ZNF484, ZNF517, ZNF521, ZNF592, ZNF623, ZNF800, ZRANB1, ZSCAN2

Column: gutjnl-2020-323868supp010.xlsx-Supplementary_Table_10-Unnamed_6; gutjnl-2020-323868supp010.xlsx-Supplementary_Table_10-Unnamed_7
Genes (28): ABHD11, ACHE, ANO1, ARHGAP11A, COPS6, EGFR, FADD, GSDMC, KANK2, KIAA1217, KLB, LIAS, LIMK1, METTL27, MYH11, NDE1, NTAN1, RBM38, RNASEH2B, RPL9, SMIM14, SRBD1, SRPX, SRRT, TRIM56, TRIP6, UGDH, ZBTB20

Column: gutjnl-2020-323868supp011.xlsx-Sheet1-Online_Supplementary_Table_S11_Summary_of_protein_expression_shown_in_figure_6_and_online_supplementary_figure_S13
Genes (18): ABO, ACHE, ANO1, CLMP, COL5A2, EGFR, ELN, GMDS, GSDMC, IRAG1, ISL1, MUC12, MYH11, NEGR1, NF1, SMAD3, SRPX, SRRT

Column: gutjnl-2020-323868supp012.xlsx-Sheet1-Online_Supplementary_Table_S12_List_of_antibodies_used_in_the_immunohistochemistry_analyses_shown_in_figure_6_and_online_supplementary_figure_S13
Genes (19): ABO, ACHE, ANO1, CLMP, COL5A2, EGFR, ELN, GMDS, GSDMC, IRAG1, ISL1, MUC12, MYH11, NEGR1, NF1, SMAD3, SRPX, SRRT, UCHL1
